Paper: PMC10876312 (part 1 of 3)
Source: Rummagene, which extracts columns of genes from supplementary tables. Genes are given as human symbols even where the study used another organism, and not in the table's order.

Column: 6668017.f2.txt--target_id
Genes (396): ABCD1, ABI3, ACHE, ACOD1, ADA, ADAM19, ADAMDEC1, ADAMTSL4, ADM2, AIF1, AIM2, ANGPTL2, ANKRD22, AOAH, APOBEC2, APOBEC3A, APOBEC3B, APOC1, APOC2, APOL1, APOL2, APOL3, APOL4, APOL6, ASPHD2, ASS1, ATF5, ATP10A, BATF2, BATF3, BCL2L14, BST2, BTN3A1, C1QA, C1QB, C1QC, C1R, C1orf54, C3, C3AR1, C4A, C4B, CALHM6, CARD16, CARD9, CASP1, CCDC194, CCL19, CCL2, CCL4, CCL4L2, CCL5, CCL8, CCN4, CCR1, CCR2, CCR5, CCR7, CCRL2, CD101, CD180, CD2, CD247, CD274, CD300C, CD300E, CD38, CD3D, CD3E, CD68, CD69, CD7, CD84, CD86, CD8A, CD8B, CEACAM1, CFB, CLDN14, CLEC10A, CLIC3, CMKLR1, CMPK2, COL8A2, COXFA4L3, CRABP2, CSF1R, CXCL10, CXCL11, CXCL13, CXCL14, CXCL9, CXCR3, CXCR5, CYBB, CYP2W1, DDX60, DDX60L, DHX58, DOK2, DPP10, DTX3L, DUOX2, DUOXA2, DUSP5, EBI3, EGFL7, EGR2, EIF2AK2, ELOVL7, EMP3, ENPP2, EOMES, EPSTI1, ETV7, EXOC3L1, EXOC3L4, FAM20A, FASLG, FATE1, FBXO39, FCER1G, FCGR1A, FCGR3A, FCN1, FFAR2, FGL2, FLVCR2, FPR3, FRMD3, FST, FUOM, FYB1, FZD2, GBP1, GBP2, GBP4, GBP5, GDF1, GIMAP1, GIMAP2, GIMAP4, GIMAP5, GIMAP6, GIMAP7, GIMAP8, GNLY, GPBAR1, GPR171, GPR18, GPR183, GRAP2, GSDMB, GZMA, GZMB, GZMH, GZMK, GZMM, H2BC11, H3C14, H4C8, HAMP, HAPLN3, HAVCR2, HCST, HELZ2, HERC5, HERC6, HES4, HESX1, HLA-DRB1, HLA-F, HOXB2, HSH2D, HTR2B, IDO1, IFI27, IFI30, IFI35, IFI44, IFI44L, IFI6, IFIH1, IFIT1, IFIT2, IFIT3, IFIT5, IFITM1, IFITM3, IFNG, IL12RB2, IL15RA, IL18BP, IL21R, IL27, IL2RA, IL32, IL4I1, INHBA, IRF4, IRF7, IRF8, ISG15, ISG20, ITGB7, KCNA3, KCNK15, KLHDC7B, KLRC1, KLRD1, KMO, KRT23, LAG3, LAMP3, LAMP5, LAP3, LENG9, LGALS1, LGALS2, LGALS3BP, LGALS9, LGMN, LHFPL1, LIF, LILRB1, LRRC3, LY6E, LY86, LYPD5, MAB21L2, MAFB, MAGED4B, MARCHF1, MDK, MGAT3, MILR1, MLKL, MMP12, MMP13, MOV10, MPEG1, MS4A4A, MT2A, MUC13, MUC2, MUC3A, MX1, MX2, MYEOV, MYH7, MYL9, MYO1G, NEXN, NKG7, NKX6-2, NLRC5, NMI, NOX1, NRROS, NT5C3A, NTNG2, NUPR1, OAS1, OAS2, OAS3, OASL, OLFML2B, OLFML3, OLR1, OR2I1, P2RY14, P2RY6, PARP10, PARP12, PARP14, PARP9, PDCD1LG2, PDGFRL, PLA2G7, PLAAT2, PLD4, PLEK2, PLEKHA4, PLEKHN1, PLEKHO1, PLVAP, PLXDC2, PLXND1, PMFBP1, PML, PPM1J, PRF1, PROCR, PRRX2, PSMB9, PSME2, PTGIR, PTPRCAP, PTPRH, PVRIG, RGS1, RGS16, RIGI, RNASE2, RNF213, RPS10-NUDT3, RSAD2, RTP4, RUFY4, RUNX3, S1PR2, SAA1, SAA2, SAA4, SAMD4A, SAMD9, SAMD9L, SCO2, SDS, SDSL, SECTM1, SERPINB9, SERPING1, SH2D2A, SHFL, SIGLEC1, SIGLEC7, SLAMF7, SLAMF8, SLC15A3, SLC25A28, SLC2A6, SLC38A5, SMTNL1, SNAI1, SNX20, SOCS1, SOWAHD, SP110, SP140, SPN, SSTR2, STAB1, STARD5, STARD8, STAT1, STAT2, STAT4, SUCNR1, TAP1, TAP2, TARP, TASL, TBX21, TCHP, TENT5A, TF, TFEC, TFF1, TGFBI, TGM2, TLR3, TLR7, TLR9, TMEM140, TMEM176A, TMEM176B, TMEM276-ZFTRAF1, TMEM92, TMOD1, TMT1B, TNFSF10, TNFSF12-TNFSF13, TNFSF13B, TNIP3, TRANK1, TRIM21, TRIM22, TRIM38, TRIM69, TRPV2, TYMP, TYROBP, UBE2L6, USP18, UTP14C, VAMP5, VASN, VSIG10L, WARS1, XAF1, XCL1, XCL2, ZBP1, ZNF683, ZNFX1

Column: 6668017.f2.txt--ext_gene
Genes (423): ABCD1, ABHD16A, ABI3, ACHE, ACOD1, ACTN4, ADA, ADAM19, ADAMDEC1, ADAMTSL4, ADI1, ADM2, AIF1, AIM2, ANGPTL2, ANKRD22, AOAH, APOBEC2, APOBEC3A, APOBEC3B, APOC1, APOC2, APOL1, APOL2, APOL3, APOL4, APOL6, ASPHD2, ASS1, ATF5, ATP10A, BATF2, BATF3, BCL2L14, BST2, BTN3A1, C1QA, C1QB, C1QC, C1R, C1orf54, C2, C3, C3AR1, C4A, C4B, CALHM6, CARD16, CARD9, CASP1, CCDC194, CCL18, CCL19, CCL2, CCL4, CCL4L2, CCL5, CCL8, CCN4, CCR1, CCR2, CCR5, CCR7, CCRL2, CD101, CD180, CD2, CD247, CD274, CD300C, CD300E, CD38, CD3D, CD3E, CD68, CD69, CD7, CD84, CD86, CD8A, CD8B, CDC42EP5, CEACAM1, CFB, CLDN14, CLEC10A, CLIC1, CLIC3, CLN8, CMKLR1, CMPK2, COL8A2, COXFA4L3, CRABP2, CSF1R, CXCL10, CXCL11, CXCL13, CXCL14, CXCL9, CXCR3, CXCR5, CYBB, CYP2W1, DDX60, DDX60L, DEFB1, DHX58, DOK2, DPP10, DTX3L, DUOX2, DUOXA2, DUSP5, DUSP8, EBI3, EGFL7, EGR2, EIF2AK2, ELOVL7, EMP3, ENPP2, EOMES, EPSTI1, ETV7, EXOC3L1, EXOC3L4, FAM20A, FASLG, FATE1, FBXO39, FCER1G, FCGR1A, FCGR3A, FCN1, FFAR2, FGL2, FLVCR2, FPR3, FRMD3, FST, FUOM, FYB1, FZD2, GBP1, GBP2, GBP4, GBP5, GDF1, GIMAP1, GIMAP2, GIMAP4, GIMAP5, GIMAP6, GIMAP7, GIMAP8, GNLY, GPBAR1, GPR171, GPR18, GPR183, GRAP2, GSDMB, GZMA, GZMB, GZMH, GZMK, GZMM, H2BC11, H3C14, H4C8, HAMP, HAPLN3, HAVCR2, HCST, HELZ2, HERC5, HERC6, HES4, HESX1, HLA-DPA1, HLA-DPB1, HLA-DRA, HLA-DRB1, HLA-F, HOXB2, HSH2D, HSPA1A, HTR2B, IDO1, IFI27, IFI30, IFI35, IFI44, IFI44L, IFI6, IFIH1, IFIT1, IFIT2, IFIT3, IFIT5, IFITM1, IFITM3, IFNG, IL12RB2, IL15RA, IL18BP, IL21R, IL27, IL2RA, IL32, IL4I1, INHBA, IRF4, IRF7, IRF8, IRF9, ISG15, ISG20, ITGB7, KCNA3, KCNK15, KLHDC7B, KLRC1, KLRD1, KMO, KRT23, LAG3, LAIR1, LAMP3, LAMP5, LAP3, LENG9, LGALS1, LGALS2, LGALS3BP, LGALS9, LGMN, LHFPL1, LIF, LILRA3, LILRB1, LILRB2, LRRC3, LY6E, LY86, LYPD5, MAB21L2, MAFB, MAGED4B, MARCHF1, MDK, MGAT3, MICB, MILR1, MLKL, MMP12, MMP13, MOV10, MPEG1, MS4A4A, MT2A, MUC13, MUC2, MUC3A, MUC4, MX1, MX2, MYEOV, MYH7, MYL9, MYO1G, NCOR2, NEXN, NKG7, NKX6-2, NLRC5, NMI, NOX1, NRROS, NT5C3A, NTNG2, NUPR1, OAS1, OAS2, OAS3, OASL, OLFML2B, OLFML3, OLR1, OR2I1, P2RY14, P2RY6, PARP10, PARP12, PARP14, PARP9, PDCD1LG2, PDGFRL, PLA2G7, PLAAT2, PLD4, PLEK2, PLEKHA4, PLEKHN1, PLEKHO1, PLVAP, PLXDC2, PLXND1, PMFBP1, PML, PPM1J, PPP1R11, PRF1, PROCR, PRRX2, PSMB9, PSME2, PTGIR, PTPRCAP, PTPRH, PVRIG, RGS1, RGS16, RIGI, RING1, RNASE2, RNF213, RPS10-NUDT3, RSAD2, RTP4, RUFY4, RUNX3, S1PR2, SAA1, SAA2, SAA4, SAMD4A, SAMD9, SAMD9L, SCO2, SDS, SDSL, SECTM1, SERPINB9, SERPING1, SH2D2A, SHFL, SIGLEC1, SIGLEC7, SLAMF7, SLAMF8, SLC15A3, SLC25A28, SLC2A6, SLC38A5, SMTNL1, SNAI1, SNX20, SOCS1, SOWAHD, SP110, SP140, SPN, SSTR2, STAB1, STARD5, STARD8, STAT1, STAT2, STAT4, SUCNR1, TAP1, TAP2, TAPBP, TARP, TASL, TBX21, TCHP, TENT5A, TF, TFEC, TFF1, TGFBI, TGM2, TLR3, TLR7, TLR9, TMEM140, TMEM176A, TMEM176B, TMEM92, TMOD1, TMT1B, TNF, TNFSF10, TNFSF12-TNFSF13, TNFSF13B, TNIP3, TPBG, TRANK1, TRIM21, TRIM22, TRIM31, TRIM38, TRIM69, TRPV2, TYMP, TYROBP, UBD, UBE2L6, USP18, UTP14C, VAMP5, VASN, VSIG10L, WARS1, XAF1, XCL1, XCL2, ZBP1, ZNF683, ZNFX1

Column: 6668017.f3.txt--target_id
Genes (1302): AADAT, ABCA13, ABCA3, ABCB10, ABCC5, ABCD2, ABCD3, ABHD17C, ABHD2, ABRAXAS1, ACAD11, ACADM, ACADSB, ACAT1, ACAT2, ACBD3, ACBD7, ACO1, ACOX1, ACOXL, ACP1, ACP6, ACSBG1, ACSS3, ACYP2, ADAM22, ADAM9, ADGB, ADGRA3, ADH6, ADH7, ADHFE1, ADIPOR1, ADPRHL1, ADSS2, AGBL2, AGBL5, AGL, AGTPBP1, AHCTF1, AHNAK, AHNAK2, AK3, AK7, AKAP14, AKAP9, AKR1C1, AKTIP, ALCAM, ALDH1A1, ALDH1L1, ALDH2, ALDH3A1, ALDH3B1, ALDH9A1, ALOX15, ALOX15B, ALS2, AMZ2, ANAPC15, ANAPC16, ANGPTL5, ANK3, ANKDD1B, ANKFN1, ANKRA2, ANKRD28, ANKRD54, ANKRD65, ANKRD66, ANKUB1, ANPEP, APBB1, APMAP, APPL2, AQP7, ARB2A, ARFGEF1, ARFGEF3, ARHGAP33, ARHGAP39, ARHGEF26, ARL3, ARL6IP6, ARMC10, ARMC2, ARMCX5, ARRDC4, ASB4, ASH1L, ASL, ASMTL, ASRGL1, ATAD2, ATF7IP2, ATP1A1, ATP2B4, ATP5F1A, ATP5PB, ATP6AP2, ATP6V1E2, ATP9A, ATPSCKMT, ATRN, AZIN1, B3GALT9, B3GLCT, B3GNT5, BAG2, BBOF1, BBOX1, BBS1, BBS10, BBS4, BBS9, BCKDHB, BCL2L2, BDH2, BECN1, BEND7, BEST3, BEX4, BHLHE41, BICD2, BICRAL, BIVM, BKGD, BLTP2, BLTP3B, BMI1, BNIP3, BORCS7, BRD1, BRD3OS, BTBD3, BTG4, BTNL9, BUD23, BZW1, C10orf67, C11orf16, C11orf58, C11orf71, C11orf91, C12orf75, C17orf58, C18orf32, C1GALT1C1L, C1QTNF6, C1orf115, C1orf141, C20orf96, C22orf39, C2orf76, C6orf132, C6orf52, C7orf57, CAB39L, CABCOCO1, CABYR, CADPS2, CALML3, CAP2, CAPN7, CAPS2, CASK, CAT, CATSPERD, CBX7, CBY1, CC2D2A, CCDC121, CCDC13, CCDC136, CCDC138, CCDC146, CCDC28A, CCDC30, CCDC39, CCDC47, CCDC69, CCDC74B, CCDC82, CCNB1IP1, CCNG2, CCNY, CCT6B, CD164L2, CD19, CD46, CD59, CD9, CD99L2, CDADC1, CDC14A, CDC14B, CDH26, CDHR3, CDKN2C, CDNF, CENPK, CEP120, CEP162, CEP44, CEP63, CEP78, CEP85L, CERK, CERKL, CETN2, CFAP144, CFAP206, CFAP20DC, CFAP221, CFAP300, CFAP418, CFAP44, CFAP47, CFAP91, CHD1L, CHKA, CHL1, CHP1, CHPT1, CHRNA9, CHST9, CIBAR1, CIDEB, CIMAP3, CIPC, CIRBP, CLCN4, CLDN16, CLDN25, CLDN8, CLGN, CLINT1, CLPX, CLXN, CMBL, CMC4, CMPK1, CMTM4, CNBD2, CNOT1, CNOT7, CNST, CNTNAP3, COBLL1, COG2, COL21A1, COL28A1, COL4A5, COL4A6, COL6A1, COPA, COPG2, COPRS, COPS8, COPS9, COQ10A, CORO2B, COX11, COX7A2L, CPD, CPEB4, CPLANE1, CPNE3, CRACD, CRACDL, CRCP, CROCC, CROT, CRY1, CRY2, CRYBG3, CRYL1, CRYM, CRYZ, CTBP2, CTTNBP2, CUL4A, CUTC, CYB5A, CYB5D1, CYB5D2, CYB5R1, CYGB, CYP26A1, CYP27A1, CYP2U1, CYP51A1, CYP7B1, DAW1, DAZAP2, DCAF13, DCAF6, DCAF8, DCAKD, DCBLD2, DCDC1, DCDC2B, DDAH1, DDHD2, DDIT4, DDIT4L, DDR1, DDX6, DEF8, DENND1C, DEUP1, DHCR24, DHCR7, DHX32, DHX36, DHX40, DIDO1, DISP1, DLAT, DLD, DMAC2L, DMKN, DMRT2, DMTN, DNAAF2, DNAAF6, DNAAF9, DNAH1, DNAH10, DNAH2, DNAH3, DNAH5, DNAH6, DNAH9, DNAI7, DNAJC10, DNAJC11, DNAJC14, DNASE1L1, DNER, DOCK9, DPH1, DPY19L2, DPY30, DRC1, DRC2, DRC8, DRC9, DSTN, DTD2, DUS4L, DUSP28, DVL2, DYDC1, DYNC2H1, DYNC2LI1, DYNLT4, DYNLT5, DZANK1, DZIP1, DZIP3, ECI2, ECT2L, EEF1A1, EEF1AKMT1, EEF1AKMT2, EEF1B2, EEF1G, EEIG1, EFCAB10, EFCAB11, EFHB, EFHC2, EGFR, EGLN1, EID1, EID2B, EIF2AK1, EIF2D, EIF3A, EIF3F, EIF3L, EIF4B, EIF4EBP2, EIF4G2, ELAC1, ELAVL1, ELMOD2, ELN, ELOVL5, EMB, ENO4, ENPP3, ENPP5, ENTREP1, EOGT, EPB41L1, EPB41L4B, EPDR1, EPHB1, EPHX1, EPM2A, EPPIN, EPPIN-WFDC6, ERBB4, ERICH3, ERICH5, ERLIN2, ERMAP, ERVMER34-1, ESPN, EXOC4, EXTL2, F2R, F8, FAIM, FAM107A, FAM107B, FAM117A, FAM156B, FAM168B, FAM169A, FAM174A, FAM181B, FAM216B, FAM229B, FAM81A, FAM81B, FASTKD3, FBXL5, FBXO15, FBXO27, FBXO3, FBXO36, FCF1, FECH, FGFBP3, FGGY, FHL1, FITM2, FKBP5, FKBP9, FMC1, FMC1-LUC7L2, FMO3, FMO5, FNBP1L, FOXA1, FOXN3, FOXN4, FPGT-TNNI3K, FRMPD2, FSD1L, FTO, FUBP3, FUCA1, FYB2, FZD6, G3BP2, GAL3ST2, GALC, GALNT1, GALNT11, GALNT18, GAS1, GBE1, GCAT, GCLC, GCLM, GET1, GFM1, GGT7, GID8, GINM1, GIPC2, GLB1L, GLB1L2, GLO1, GLOD4, GLT8D1, GNAL, GNMT, GOLM2, GOLPH3, GPATCH11, GPM6B, GPR146, GPR156, GPR160, GPSM2, GPX8, GRAMD1C, GRB10, GRHL2, GSR, GSTA3, GSTA4, GSTM3, H2AZ1, HABP4, HACD3, HACD4, HACE1, HACL1, HADH, HAT1, HAUS4, HBS1L, HDGF, HDGFL3, HECTD1, HERC1, HERPUD1, HES2, HEY1, HGD, HHLA2, HIF3A, HINT3, HIPK1, HIPK3, HLTF, HMGB3, HMGCR, HMGCS1, HMGN3, HMMR, HOGA1, HOMER2, HOOK1, HPGD, HRAS, HROB, HS2ST1, HSD11B2, HSD17B12, HSDL2, HSF2, HSPA12A, HSPA2, HSPA4L, HTRA1, HYDIN, HYKK, IARS2, ICE2, IDE, IDH1, IDI1, IDNK, IDS, IFT52, IFT54, IFT56, IFT57, IFT74, IFT80, IFT81, IFT88, IGSF3, IL1R2, IL20RA, IMPA2, INHBB, INPP5E, IPMK, IPO11, IPO5, IQCE, IQCH, IQCK, IQGAP2, IQSEC1, IQUB, ISCA1, ITGAE, JADE3, JHY, JMJD7-PLA2G4B, JMY, JRKL, KANSL1, KATNAL2, KATNIP, KBTBD3, KBTBD4, KCMF1, KCNAB1, KCNQ1, KCTD18, KDM1B, KDM4C, KIAA1671, KIAA2012, KICS2, KIF11, KIF13A, KIF20A, KIF21A, KIF3B, KIFC2, KIRREL1, KLF9, KLHDC2, KLHDC8A, KLHL13, KLHL2, KLHL27, KLHL32, KLHL6, KLHL8, KMT5B, KPNA3, KREMEN1, LAMC2, LARP6, LCA5, LCA5L, LMCD1, LMNTD1, LOC128125822, LOC728392, LRBA, LRIG1, LRIG3, LRMDA, LRP11, LRP2BP, LRRC20, LRRC23, LRRC27, LRRC34, LRRC36, LRRC43, LRRC49, LRRC51, LRRC57, LRRC75A, LRRIQ3, LSM14A, LSM14B, LSS, LTB4R2, LY75, LYPLA1, LYRM9, LZTFL1, MACIR, MAD2L1, MAGEH1, MAK, MAML3, MAN1C1, MAOB, MAP3K2, MAP3K3, MAP3K5, MAP6, MAP7, MAPK1, MAPK8, MAPK8IP3, MAPK9, MARK1, MARS2, MATCAP2, MATN2, MB, MCIDAS, MDH1B, ME1, MEAF6, MED13L, MED23, MEGF8, MFF, MFSD2A, MFSD6, MGLL, MKS1, MMUT, MOBP, MON2, MORF4L1, MORF4L2, MORN1, MORN2, MORN4, MORN5, MPC1, MPC2, MPDZ, MPP7, MPV17L, MRAP2, MRFAP1L2, MRLN, MRPL19, MRPS23, MRPS27, MRPS31, MRTFB, MSANTD3, MSH2, MSH3, MSMO1, MT3, MTARC1, MTCP1, MTHFD2L, MTM1, MTNAP1, MTRR, MTSS1, MTSS2, MTURN, MXRA7, MYCBP, MYCL, MYL11, MYO1B, MYZAP, N4BP2, NAA20, NAA40, NANOS1, NAP1L2, NARS1, NAT1, NBPF3, NCAPG2, NCKAP1, NDFIP2, NDRG2, NDRG3, NDRG4, NDUFA5, NDUFAF8, NDUFS1, NECAB1, NEDD4L, NEIL2, NEK10, NEK11, NEK2, NEK4, NELL2, NEXMIF, NFYB, NIN, NINJ2, NINL, NIPSNAP2, NIPSNAP3B, NME5, NME9, NNT, NOL3, NOP53, NPAS1, NPAS2, NPBWR1, NPHP1, NR2E1, NSUN7, NT5DC1, NTN1, NUDT12, NUDT3, NUP153, NUPR2, NWD1, OAT, OBSL1, ODC1, ODF2, OPA1, ORAI2, OSBPL1A, OSCP1, OTUD1, OVGP1, OXR1, PACRG, PACRGL, PAGE5, PAIP2B, PANK1, PAPSS1, PAQR3, PARD3B, PBXIP1, PCDHAC1, PCDHB10, PCDHB14, PCDHGB7, PCGF6, PCMTD2, PCNX4, PCSK5, PCSK6, PCYT1B, PDCD6IP, PDE1C, PDE6B, PDE7B, PDGFD, PDK4, PECR, PER1, PEX1, PEX2, PEX39, PEX5, PFKFB2, PFKM, PFN2, PGRMC1, PHF10, PHF7, PHGDH, PHTF1, PHYH, PIGK, PIGZ, PIH1D2, PIK3R1, PINK1, PITPNM3, PJA2, PKD1, PKHD1L1, PKIB, PKIG, PKP2, PLAAT1, PLCG1, PLEKHA5, PLEKHS1, PLIN5, PLK4, PLPP1, PMPCB, PNMA1, PNMA8C, PNPLA4, POC1B, POGLUT3, POLE3, POLI, POLR2B, POLR3H, POM121, POMGNT2, POMT2, POU2AF1, POU2AF3, PPHLN1, PPIL6, PPIP5K2, PPM1A, PPM1B, PPM1L, PPP1R14C, PPP1R36, PPP1R42, PPP1R7, PPP2R5D, PPP3CB, PPP4R1, PRADC1, PRDX3, PRDX6, PRKAR1A, PRKDC, PRKN, PRKRA, PRMT3, PROCA1, PRODH, PROM1, PROS1, PRR15L, PRR18, PRRT1B, PRRT3, PRSS12, PRUNE2, PRXL2A, PSIP1, PSMD10, PTDSS1, PTGFR, PTPN11, PTPRF, PTPRN2, PTPRU, PYGL, PZP, QNG1, QPCTL, RAB15, RAB28, RAB33B, RAB3B, RAB3IP, RAB40B, RAB4A, RABGEF1, RABL2A, RABL2B, RAD51C, RADX, RAI14, RAI2, RARS2, RASA1, RASSF6, RAVER1, RBBP4, RBL2, RBM24, RBM3, RCAN3, RCBTB1, RCN2, RECQL, REEP1, REPS1, REXO5, RFC3, RFX2, RFX3, RGL2, RGPD6, RGS22, RGS5, RHCG, RIMKLA, RIPK4, RND2, RNF14, RNF141, RNF187, RNF6, ROPN1L, RP1, RPA1, RPGR, RPL10A, RPL17, RPL21, RPL22, RPL3, RPL4, RPL6, RPL7, RPL7A, RPLP0, RPS13, RPS17, RPS3A, RPS4X, RPS6, RPS6KA5, RPS6KL1, RPSA2, RRAGB, RRAGD, RSPH1, RSPH10B, RSPH10B2, RSPH14, RSPH4A, RTN3, RWDD2A, RYK, SARAF, SARM1, SAXO2, SAXO6, SC5D, SCCPDH, SCG2, SCGB2A1, SCNN1A, SCNN1G, SCP2, SCPEP1, SCRN2, SDHAF3, SDHAF4, SDHC, SEC22C, SEC63, SELENBP1, SELENOP, SEMA3C, SEPHS1, SEPTIN2, SEPTIN7, SERPINA3, SESN1, SETD3, SETD7, SGPP2, SH3BGRL2, SH3RF3, SH3YL1, SHLD2, SHPK, SINHCAF, SIRT3, SKIC8, SKP1, SKP2, SLC16A11, SLC16A14, SLC18A2, SLC20A2, SLC22A23, SLC23A1, SLC23A2, SLC25A24, SLC25A35, SLC25A36, SLC25A4, SLC25A43, SLC25A46, SLC26A2, SLC27A2, SLC29A2, SLC2A10, SLC30A9, SLC31A1, SLC33A1, SLC35A3, SLC35D1, SLC35G1, SLC39A7, SLC41A1, SLC46A3, SLC47A2, SLC49A4, SLC4A8, SLC7A2, SLC9B2, SLC9D1, SMAD2, SMAP2, SMARCA2, SMC6, SMDT1, SMIM11, SMIM19, SMKR1, SMPD2, SNAPC4, SNCAIP, SNED1, SNRNP200, SNRNP25, SNTN, SNX13, SNX25, SNX4, SNX7, SORT1, SP3, SPA17, SPAG1, SPAG16, SPAG6, SPATA18, SPATA20, SPATA33, SPATA6, SPATA6L, SPIDR, SPINK8, SPIRE1, SPMIP6, SPRY2, SPTLC1, SPTSSA, SQLE, SRD5A1, SRP9, SS18, SSBP2, SSH2, SSRP1, ST3GAL6, ST6GALNAC2, STAG1, STAU2, STEAP3, STEEP1, STIM2, STK16, STOML3, SULT1B1, SULT1E1, SUMF1, SUN1, SUSD4, SVEP1, SWI5, SYAP1, SYBU, SYN2, SYNE1, TAF1B, TAF9B, TANC1, TASP1, TATDN3, TBC1D14, TBC1D16, TBC1D8, TBCD, TBL1X, TCEA1, TCEA2, TCEAL1, TCEAL3, TCFL5, TCP11L2, TCTA, TCTN2, TEAD1, TEF, TEX2, TEX9, TFAP4, TFB2M, TFCP2L1, TFDP1, THAP12, THRA, THRAP3, TIGD4, TKT, TMBIM6, TMCC1, TMCC2, TMCO5A, TMCO6, TMED2, TMEM107, TMEM14A, TMEM14B, TMEM150C, TMEM161B, TMEM168, TMEM17, TMEM178A, TMEM218, TMEM231, TMEM237, TMEM35A, TMEM37, TMEM59, TMEM67, TMEM68, TMEM9, TMEM91, TMEM97, TMPRSS2, TMT1A, TMTC2, TMX4, TNC, TNFRSF19, TOB1, TOGARAM1, TOMM20, TOMM34, TOP2B, TOX3, TP53I3, TP73, TPGS2, TPK1, TPRG1L, TRAK1, TRAK2, TRAM1L1, TRAPPC8, TRIM13, TRIM2, TRIM32, TRIM37, TRIM41, TRIP13, TRMT9B, TRPM7, TSC22D3, TSKU, TSNAX, TSNAXIP1, TSPYL4, TSTD1, TSTD2, TTC12, TTC29, TTC3, TTC32, TTC36, TTC8, TTLL1, TUBA1A, TUBGCP3, TUSC3, TXNRD1, TZMP1, UBE2G1, UBE2H, UBE3B, UBL3, UBR3, UFL1, UFM1, ULK1, UNC119B, UQCC5, URI1, USP46, USP51, USP7, UTP4, VAMP7, VAPA, VDAC3, VGLL4, VMA22, VPS13D, VPS33A, VWA2, VWA3A, VWA3B, WASF3, WBP1, WDR35, WDR38, WDR41, WDR44, WDR54, WDR73, WDR86, WDR91, WEE1, WFDC6, WIPI1, WLS, WWC3, WWP1, XG, XK, XPC, XPNPEP3, XRN2, YBX1, ZBED11, ZBED5, ZBTB14, ZBTB16, ZBTB18, ZC2HC1A, ZFAND1, ZMAT3, ZMYND11, ZNF214, ZNF226, ZNF23, ZNF25, ZNF254, ZNF266, ZNF287, ZNF318, ZNF334, ZNF440, ZNF446, ZNF486, ZNF487, ZNF496, ZNF514, ZNF584, ZNF599, ZNF608, ZNF639, ZNF664, ZNF749, ZNF778, ZNF846, ZNF850, ZNF853, ZNF862, ZNG1A, ZRANB1, ZSCAN1, ZSCAN18

Column: 6668017.f3.txt--ext_gene
Genes (1319): AADAT, ABCA13, ABCA3, ABCB10, ABCC1, ABCC5, ABCD2, ABCD3, ABHD17C, ABHD2, ABRAXAS1, ACAD11, ACADM, ACADSB, ACAT1, ACAT2, ACBD3, ACBD7, ACO1, ACOX1, ACOXL, ACP1, ACP6, ACSBG1, ACSS3, ACYP2, ADAM22, ADAM9, ADGB, ADGRA3, ADH6, ADH7, ADHFE1, ADIPOR1, ADPRHL1, ADSS2, AGBL2, AGBL5, AGL, AGTPBP1, AHCTF1, AHNAK, AHNAK2, AK3, AK7, AKAP14, AKAP9, AKR1C1, AKTIP, ALCAM, ALDH1A1, ALDH1L1, ALDH2, ALDH3A1, ALDH3B1, ALDH9A1, ALOX15, ALOX15B, ALS2, AMZ2, ANAPC15, ANAPC16, ANGPTL5, ANK3, ANKDD1B, ANKFN1, ANKRA2, ANKRD28, ANKRD54, ANKRD65, ANKRD66, ANKUB1, ANPEP, APBB1, APMAP, APPL2, AQP7, ARB2A, ARFGEF1, ARFGEF3, ARHGAP33, ARHGAP39, ARHGEF26, ARL3, ARL6IP6, ARMC10, ARMC2, ARMCX5, ARRDC4, ASB4, ASH1L, ASL, ASMTL, ASRGL1, ATAD2, ATF7IP2, ATP1A1, ATP23, ATP2B4, ATP5F1A, ATP5PB, ATP6AP2, ATP6V1E2, ATP9A, ATPSCKMT, ATRN, AZIN1, B3GALT9, B3GLCT, B3GNT5, BAG2, BBOF1, BBOX1, BBS1, BBS10, BBS4, BBS9, BCKDHB, BCL2L2, BDH2, BECN1, BEND7, BEST3, BEX4, BFAR, BHLHE41, BICD2, BICRAL, BIVM, BKGD, BLTP2, BLTP3B, BMI1, BNIP3, BORCS7, BRD1, BRD3OS, BTBD3, BTG4, BTNL9, BUD23, BZW1, C10orf67, C11orf16, C11orf58, C11orf71, C11orf91, C12orf75, C17orf58, C18orf32, C1GALT1C1L, C1QTNF6, C1orf115, C1orf141, C20orf96, C22orf39, C2orf76, C6orf132, C6orf52, C7orf57, CAB39L, CABCOCO1, CABYR, CADPS2, CALML3, CAP2, CAPN7, CAPS2, CASK, CAT, CATSPERD, CBX7, CBY1, CC2D2A, CCDC121, CCDC13, CCDC136, CCDC138, CCDC146, CCDC28A, CCDC30, CCDC39, CCDC47, CCDC69, CCDC74B, CCDC82, CCNB1IP1, CCNG2, CCNY, CCT6B, CD164L2, CD19, CD46, CD59, CD9, CD99L2, CDADC1, CDC14A, CDC14B, CDH26, CDHR3, CDKN2C, CDNF, CENPK, CEP120, CEP162, CEP44, CEP63, CEP78, CEP85L, CERK, CERKL, CETN2, CFAP144, CFAP206, CFAP20DC, CFAP221, CFAP300, CFAP418, CFAP44, CFAP47, CFAP91, CHD1L, CHKA, CHL1, CHP1, CHPT1, CHRNA9, CHST9, CIBAR1, CIDEB, CIMAP3, CIPC, CIRBP, CLCN4, CLDN16, CLDN25, CLDN8, CLGN, CLINT1, CLPX, CLXN, CMBL, CMC4, CMPK1, CMTM4, CNBD2, CNOT1, CNOT7, CNST, CNTNAP3, COBLL1, COG2, COL21A1, COL28A1, COL4A5, COL4A6, COL6A1, COPA, COPG2, COPRS, COPS8, COPS9, COQ10A, CORO2B, COX11, COX7A2L, CPD, CPEB4, CPLANE1, CPNE3, CRACD, CRACDL, CRCP, CROCC, CROT, CRY1, CRY2, CRYBG3, CRYL1, CRYM, CRYZ, CTBP2, CTTNBP2, CUL4A, CUTC, CYB5A, CYB5D1, CYB5D2, CYB5R1, CYGB, CYP26A1, CYP27A1, CYP2U1, CYP51A1, CYP7B1, DAW1, DAZAP2, DCAF13, DCAF6, DCAF8, DCAKD, DCBLD2, DCDC1, DCDC2B, DDAH1, DDHD2, DDIT4, DDIT4L, DDR1, DDX6, DEF8, DENND1C, DEUP1, DHCR24, DHCR7, DHX32, DHX36, DHX40, DIDO1, DISP1, DLAT, DLD, DLL1, DMAC2L, DMKN, DMRT2, DMTN, DNAAF2, DNAAF6, DNAAF9, DNAH1, DNAH10, DNAH2, DNAH3, DNAH5, DNAH6, DNAH9, DNAI7, DNAJC10, DNAJC11, DNAJC14, DNASE1L1, DNER, DOCK9, DPH1, DPY19L2, DPY30, DRC1, DRC2, DRC8, DRC9, DSTN, DTD2, DUS4L, DUSP14, DUSP28, DVL2, DYDC1, DYNC2H1, DYNC2LI1, DYNLT4, DYNLT5, DZANK1, DZIP1, DZIP3, ECI2, ECT2L, EEF1A1, EEF1AKMT1, EEF1AKMT2, EEF1B2, EEF1G, EEIG1, EFCAB10, EFCAB11, EFHB, EFHC2, EGFR, EGLN1, EID1, EID2B, EIF2AK1, EIF2D, EIF3A, EIF3F, EIF3L, EIF4B, EIF4EBP2, EIF4G2, ELAC1, ELAVL1, ELMOD2, ELN, ELOVL5, EMB, ENO4, ENPP3, ENPP5, ENTREP1, EOGT, EPB41L1, EPB41L4B, EPDR1, EPHB1, EPHX1, EPM2A, EPPIN, EPPIN-WFDC6, ERBB4, ERICH3, ERICH5, ERLIN2, ERMAP, ERVMER34-1, ESPN, EXOC4, EXTL2, F2R, F8, FAIM, FAM107A, FAM107B, FAM117A, FAM156B, FAM168B, FAM169A, FAM174A, FAM181B, FAM216B, FAM229B, FAM81A, FAM81B, FASTKD3, FBXL5, FBXO15, FBXO27, FBXO3, FBXO36, FCF1, FCGBP, FECH, FGFBP3, FGGY, FHL1, FITM2, FKBP5, FKBP9, FMC1, FMC1-LUC7L2, FMO3, FMO5, FNBP1L, FOXA1, FOXN3, FOXN4, FPGT-TNNI3K, FRMPD2, FSD1L, FTO, FUBP3, FUCA1, FYB2, FZD6, G3BP2, GAL3ST2, GALC, GALNT1, GALNT11, GALNT18, GAS1, GBE1, GCAT, GCLC, GCLM, GET1, GFM1, GGT7, GID8, GINM1, GIPC2, GLB1L, GLB1L2, GLO1, GLOD4, GLT8D1, GNAL, GNMT, GOLGA8N, GOLM2, GOLPH3, GPATCH11, GPM6B, GPR146, GPR156, GPR160, GPSM2, GPX8, GRAMD1C, GRB10, GRHL2, GSR, GSTA3, GSTA4, GSTM3, H2AZ1, HABP4, HACD3, HACD4, HACE1, HACL1, HADH, HAT1, HAUS4, HBS1L, HDGF, HDGFL3, HECTD1, HERC1, HERPUD1, HES2, HEY1, HGD, HHLA2, HIF3A, HINT3, HIPK1, HIPK3, HLTF, HMGB3, HMGCR, HMGCS1, HMGN3, HMMR, HOGA1, HOMER2, HOOK1, HPGD, HRAS, HROB, HS2ST1, HSD11B2, HSD17B12, HSDL2, HSF2, HSPA12A, HSPA2, HSPA4L, HTRA1, HYDIN, HYKK, IARS2, ICE2, IDE, IDH1, IDI1, IDNK, IDS, IFT52, IFT54, IFT56, IFT57, IFT74, IFT80, IFT81, IFT88, IGSF3, IL1R2, IL20RA, IMPA2, INHBB, INPP5E, INTS3, IPMK, IPO11, IPO5, IQCE, IQCH, IQCK, IQGAP2, IQSEC1, IQUB, ISCA1, ITGAE, JADE3, JHY, JMJD7-PLA2G4B, JMY, JRKL, KANSL1, KATNAL2, KATNIP, KBTBD3, KBTBD4, KCMF1, KCNAB1, KCNQ1, KCTD18, KDM1B, KDM4C, KIAA1671, KIAA2012, KICS2, KIF11, KIF13A, KIF20A, KIF21A, KIF3B, KIFC2, KIRREL1, KLF9, KLHDC2, KLHDC8A, KLHL13, KLHL2, KLHL27, KLHL32, KLHL6, KLHL8, KMT5B, KPNA3, KREMEN1, LAMC2, LARP6, LCA5, LCA5L, LDAF1, LMCD1, LMNTD1, LRBA, LRIG1, LRIG3, LRMDA, LRP11, LRP2BP, LRRC20, LRRC23, LRRC27, LRRC34, LRRC36, LRRC43, LRRC49, LRRC51, LRRC57, LRRC75A, LRRIQ3, LSM14A, LSM14B, LSS, LTB4R2, LY75, LYPLA1, LYRM9, LZTFL1, MACIR, MAD2L1, MAGEH1, MAK, MAML3, MAN1C1, MAOB, MAP3K2, MAP3K3, MAP3K5, MAP6, MAP7, MAPK1, MAPK8, MAPK8IP3, MAPK9, MARK1, MARS2, MATCAP2, MATN2, MATR3, MB, MBOAT7, MCIDAS, MDH1B, ME1, MEAF6, MED13L, MED23, MEGF8, METTL9, MFF, MFSD2A, MFSD6, MGLL, MKS1, MMUT, MOBP, MON2, MORF4L1, MORF4L2, MORN1, MORN2, MORN4, MORN5, MPC1, MPC2, MPDZ, MPP7, MPV17L, MRAP2, MRLN, MRPL19, MRPS23, MRPS27, MRPS31, MRTFB, MSANTD3, MSH2, MSH3, MSMO1, MT-ATP8, MT-ND4L, MT-ND5, MT3, MTARC1, MTCP1, MTHFD2L, MTM1, MTNAP1, MTRR, MTSS1, MTSS2, MTURN, MXRA7, MYCBP, MYCL, MYL11, MYO1B, MYZAP, N4BP2, NAA20, NAA40, NANOS1, NAP1L2, NARS1, NAT1, NBPF3, NCAPG2, NCKAP1, NDFIP2, NDRG2, NDRG3, NDRG4, NDUFA5, NDUFAF8, NDUFS1, NECAB1, NEDD4L, NEIL2, NEK10, NEK11, NEK2, NEK4, NELL2, NEXMIF, NFYB, NIN, NINJ2, NINL, NIPSNAP2, NIPSNAP3B, NME5, NME9, NNT, NOL3, NOP53, NPAS1, NPAS2, NPBWR1, NPEPL1, NPHP1, NR2E1, NSUN7, NT5DC1, NTN1, NUDT12, NUDT3, NUP153, NUPR2, NWD1, OAT, OBSL1, ODC1, ODF2, OPA1, ORAI2, OSBPL1A, OSCP1, OTUD1, OVGP1, OXR1, PACRG, PACRGL, PAGE5, PAIP2B, PANK1, PAPSS1, PAQR3, PARD3B, PBXIP1, PCDHAC1, PCDHB10, PCDHB14, PCDHGB7, PCGF6, PCMTD2, PCNX4, PCSK5, PCSK6, PCYT1B, PDCD6IP, PDE1C, PDE6B, PDE7B, PDGFD, PDK4, PECR, PER1, PEX1, PEX2, PEX39, PEX5, PFKFB2, PFKM, PFN2, PGRMC1, PHF10, PHF7, PHGDH, PHTF1, PHYH, PIGK, PIGZ, PIH1D2, PIK3R1, PINK1, PITPNM3, PJA2, PKD1, PKHD1L1, PKIB, PKIG, PKP2, PLAAT1, PLCG1, PLEKHA5, PLEKHS1, PLIN5, PLK4, PLPP1, PLPPR3, PMPCB, PNMA1, PNMA8C, PNPLA4, POC1B, POGLUT3, POLE3, POLI, POLR2B, POLR3H, POM121, POMGNT2, POMT2, POU2AF1, POU2AF3, PPHLN1, PPIL6, PPIP5K2, PPM1A, PPM1B, PPM1L, PPP1R14C, PPP1R36, PPP1R42, PPP1R7, PPP2R5D, PPP3CB, PPP4R1, PRADC1, PRDX3, PRDX6, PRKACA, PRKAR1A, PRKDC, PRKN, PRKRA, PRMT3, PROCA1, PRODH, PROM1, PROS1, PRR15L, PRR18, PRRT1B, PRRT3, PRSS12, PRUNE2, PRXL2A, PSIP1, PSMD10, PTDSS1, PTGFR, PTPN11, PTPRF, PTPRN2, PTPRU, PYGL, PZP, QNG1, QPCTL, RAB15, RAB28, RAB33B, RAB3B, RAB3IP, RAB40B, RAB4A, RABGEF1, RABL2A, RABL2B, RAD51C, RADX, RAI14, RAI2, RARS2, RASA1, RASSF6, RAVER1, RBBP4, RBL2, RBM24, RBM3, RCAN3, RCBTB1, RCN2, RECQL, REEP1, REPS1, REXO5, RFC3, RFX2, RFX3, RGL2, RGPD6, RGS22, RGS5, RHCG, RIMKLA, RIPK4, RND2, RNF14, RNF141, RNF187, RNF6, ROPN1L, RP1, RPA1, RPGR, RPL10A, RPL17, RPL21, RPL22, RPL3, RPL4, RPL6, RPL7, RPL7A, RPLP0, RPS13, RPS17, RPS3A, RPS4X, RPS6, RPS6KA5, RPS6KL1, RPSA2, RRAGB, RRAGD, RSPH1, RSPH10B, RSPH10B2, RSPH14, RSPH4A, RTN3, RWDD2A, RYK, SARAF, SARM1, SAXO2, SAXO6, SC5D, SCCPDH, SCG2, SCGB2A1, SCNN1A, SCNN1G, SCP2, SCPEP1, SCRN2, SDHAF3, SDHAF4, SDHC, SEC22C, SEC63, SELENBP1, SELENOP, SEMA3C, SEPHS1, SEPTIN2, SEPTIN7, SERPINA3, SESN1, SETD3, SETD7, SGPP2, SH3BGRL2, SH3RF3, SH3YL1, SHLD2, SHPK, SINHCAF, SIRT3, SKIC8, SKP1, SKP2, SLC16A11, SLC16A14, SLC18A2, SLC20A2, SLC22A23, SLC23A1, SLC23A2, SLC25A24, SLC25A35, SLC25A36, SLC25A4, SLC25A43, SLC25A46, SLC26A2, SLC27A2, SLC29A2, SLC2A10, SLC30A9, SLC31A1, SLC33A1, SLC35A3, SLC35D1, SLC35G1, SLC39A7, SLC41A1, SLC46A3, SLC47A2, SLC49A4, SLC4A8, SLC7A2, SLC9B2, SLC9D1, SMAD2, SMAP2, SMARCA2, SMC6, SMDT1, SMIM11, SMIM19, SMKR1, SMPD2, SNAPC4, SNCAIP, SNED1, SNRNP200, SNRNP25, SNTN, SNX13, SNX25, SNX4, SNX7, SORT1, SP3, SPA17, SPAG1, SPAG16, SPAG6, SPATA18, SPATA20, SPATA33, SPATA6, SPATA6L, SPIDR, SPINK8, SPIRE1, SPMIP6, SPRY2, SPTLC1, SPTSSA, SQLE, SRD5A1, SRP9, SS18, SSBP1, SSBP2, SSH2, SSRP1, ST3GAL6, ST6GALNAC2, STAG1, STAU2, STEAP3, STEEP1, STIM2, STK16, STOML3, SULT1B1, SULT1E1, SUMF1, SUN1, SUSD4, SVEP1, SWI5, SYAP1, SYBU, SYN2, SYNE1, TAF1B, TAF9B, TANC1, TASP1, TATDN3, TBC1D14, TBC1D16, TBC1D8, TBCD, TBL1X, TCEA1, TCEA2, TCEAL1, TCEAL3, TCFL5, TCP11L2, TCTA, TCTN2, TEAD1, TEF, TEX2, TEX9, TFAP4, TFB2M, TFCP2L1, TFDP1, THAP12, THRA, THRAP3, TIGD4, TKT, TMBIM6, TMCC1, TMCC2, TMCO5A, TMCO6, TMED2, TMEM107, TMEM14A, TMEM14B, TMEM150C, TMEM161B, TMEM168, TMEM17, TMEM178A, TMEM218, TMEM231, TMEM237, TMEM35A, TMEM37, TMEM59, TMEM67, TMEM68, TMEM9, TMEM91, TMEM97, TMPRSS2, TMT1A, TMTC2, TMX4, TNC, TNFRSF19, TOB1, TOGARAM1, TOMM20, TOMM34, TOP2B, TOX3, TP53I3, TP73, TPGS2, TPK1, TPRG1L, TRAK1, TRAK2, TRAM1L1, TRAPPC8, TRIM13, TRIM2, TRIM32, TRIM37, TRIM41, TRIP13, TRMT9B, TRPM7, TSC22D3, TSKU, TSNAX, TSNAXIP1, TSPYL4, TSTD1, TSTD2, TTC12, TTC29, TTC3, TTC32, TTC36, TTC8, TTLL1, TUBA1A, TUBGCP3, TUSC3, TXNRD1, TZMP1, UBE2G1, UBE2H, UBE3B, UBL3, UBR3, UFL1, UFM1, ULK1, UNC119B, UQCC5, URI1, USP46, USP51, USP7, UTP4, VAMP7, VAPA, VDAC3, VGLL4, VMA22, VPS13D, VPS33A, VWA2, VWA3A, VWA3B, VWA7, WASF3, WBP1, WDR35, WDR38, WDR41, WDR44, WDR54, WDR73, WDR86, WDR91, WEE1, WFDC6, WIPI1, WLS, WWC3, WWP1, XG, XK, XPC, XPNPEP3, XRN2, YBX1, ZBED11, ZBED5, ZBTB14, ZBTB16, ZBTB18, ZC2HC1A, ZFAND1, ZMAT3, ZMYND11, ZNF214, ZNF226, ZNF23, ZNF25, ZNF254, ZNF266, ZNF287, ZNF318, ZNF334, ZNF440, ZNF446, ZNF486, ZNF487, ZNF496, ZNF514, ZNF584, ZNF599, ZNF608, ZNF639, ZNF664, ZNF749, ZNF778, ZNF846, ZNF850, ZNF853, ZNF862, ZNG1A, ZRANB1, ZSCAN1, ZSCAN18
